Source: Rummagene, which extracts columns of genes from supplementary tables. Genes are given as human symbols even where the study used another organism, and not in the table's order.

Genes (16): ATM, CLCA4, CYLD, FOXF2, FOXJ2, GABBR1, KRAS, MICA, PLCD1, PTEN, RUNX3, SMAD4, TBPL1, THBS1, ULK1, VIM
Column: 10238_2024_Article_1331.nxml-Table_6-LncRNA_miRNA

Genes (63): ADAT2, ARFGAP1, BRCA2, CCDC150, CDK5RAP1, CPAP, CPNE1, CPNE7, CSE1L, DDX27, DHX34, DNAJC2, E2F1, EBPL, EIF3B, ENGASE, EXOSC8, FBXO41, GABRE, GET4, GOLGA8B, GTF2F2, GTF2IRD1, IFRD2, IPO5, KAT2A, KIFC2, KLHL31, KNTC1, MRGBP, MSH5, NELFCD, NOP58, NPEPL1, NPIPB5, NUFIP1, PABPC1L, PASK, PCID2, PIF1, PILRB, POLQ, PPP2R3B, PROSER1, RFC3, SKA3, SLC25A27, TAF1D, TARBP1, TCFL5, TIGD1, TRMT1, TSEN2, UBE2C, UCHL3, UCKL1, WDR74, WDR90, XRCC2, ZGRF1, ZNF121, ZNF251, ZNF692
Column: 10238_2024_1331_MOESM1_ESM.xlsx-Sheet1-63_common_elements_in_GEPIA2_and_TCGA

Paper: PMC11045601
